Paper: PMC4253671
Gene lists read by software from the paper's tables and supplementary files (Rummagene). Names were converted to human gene symbols, whatever the organism studied; row order is not kept.

Column: v1.xml-Table_1-Gene
Genes (6): COL2A1, COL12A1, COL3A1, COL14A1, COL15A1, COL16A1
